Paper: PMC4395311
Gene lists read by software from the paper's tables and supplementary files (Rummagene). Names were converted to human gene symbols, whatever the organism studied; row order is not kept.

Column: pone.0119234.s003.doc-0-Symbol
Caption: of all genes evaluated in this array can be found at Table A in **S1 Dataset**  Supplemental Tables from A to F. Table A, List of all genes studied in RT² Profiler PCR Array Human Epigenetic Chromatin Modification Enzymes. Table B, List of modulated genes comparing infected cells versus non-infected cells (control group) at 6h time-point. Table C, List of modulated genes comparing infected cells versus non-infected cells (control group) at 12h time-point. Table D, List of modulated genes comparing infected cells versus non-infected cells (control group) at 24h Activated time-point. Table E, List of modulated genes comparing infected cells versus non-infected cells (control group) at 24h Non Activated time-point. Table F, List of modulated genes comparing infected cells versus non-infected cells (control group) at 36h time-point.(DOC)  Click here for additional data file
Genes (88): SETD1B KAT5 SETDB1 AURKA UBE2A HDAC7 PAK1 DZIP3 KDM5B HAT1 KDM5C HDAC1 NSD1 PRMT8 KMT2A HDAC8 KDM4A DNMT1 HDAC11 AURKC USP22 KDM4C KAT2A PRMT3 HDAC9 HDAC5 KMT5A HDAC10 SETD5 UBE2B KMT5B CIITA SMYD3 SETD6 KDM1A PRMT1 KAT8 KAT2B RPS6KA5 SETD1A SETD4 KAT6A SETD7 PRMT6 HPRT1 CARM1 HDAC2 NCOA1 MBD2 NEK6 USP21 SETD2 PRMT5 ATF2 KMT2E NSD2 B2M KMT2C KDM6B EHMT2 MYSM1 HDAC3 CDYL ESCO2 SETDB2 DOT1L AURKB RNF2 PRMT7 ACTB USP16 RNF20 DNMT3B SETD3 KAT6B RPL13A SUV39H1 NCOA6 NCOA3 ESCO1 HDAC6 RPS6KA3 DNMT3A GAPDH PRMT2 HDAC4 KAT7 ASH1L

Column: pone.0119234.s003.doc-3-Gene
Genes (6): DNMT1 KAT6B RPS6KA3 HDAC11 SETDB2 HAT1

Column: pone.0119234.s003.doc-4-Gene
Genes (57): RPS6KA3 SETD1B EHMT2 CDYL PRMT8 ESCO2 NSD1 NCOA1 KAT8 HDAC4 HDAC11 KMT2C PRMT2 HDAC7 SETD5 HDAC2 UBE2B KDM4A USP21 HDAC9 NEK6 HDAC5 HDAC8 DNMT1 KAT6A AURKC KAT5 SETD7 HDAC6 RPL13A AURKB SETD4 DZIP3 KDM6B KMT2A SETD1A MYSM1 KMT2E RNF2 ATF2 NCOA6 SETD2 KMT5B USP16 RNF20 KAT2A KDM5B ASH1L CIITA SETD6 SETDB2 HDAC10 KDM4C KAT6B KAT7 ESCO1 SETDB1
